Gene lists read by software from the paper's tables and supplementary files (Rummagene). Names were converted to human gene symbols, whatever the organism studied; row order is not kept.

Genes (100): AFF1, AR, ARID3A, ATF1, ATF3, BRD4, CEBPA, CEBPB, CEBPG, CHD1, CHD4, CHD8, CTCF, DDX21, EBF1, EGR1, ELF1, ELF3, ELK1, EP300, ERG, ESR1, EWSR1, FOS, FOXA1, FOXA2, GATA2, GTF2I, H2AZ1, HCFC1, HDAC2, HDGF, HEXIM1, HIRA, HLTF, ID3, IKZF1, KMT2B, MED1, MLLT1, MNT, MRTFB, MTA2, NBN, NELFA, NIPBL, NKX2-1, NRF1, OGT, OVOL3, PAF1, PDX1, PITX3, PKNOX1, PMEL, PML, POLR2A, POLR2H, POU2F2, RCOR1, RELA, RFX1, RPE, RUNX1, SCRT2, SF1, SIN3A, SMARCE1, SMC1A, SP3, SPI1, STAG1, STAT2, TAL1, TARDBP, TBX21, TCF12, TLX1, TRIM22, TRIM25, TRIM28, WDHD1, ZBTB17, ZBTB40, ZIM3, ZKSCAN1, ZMYM3, ZNF16, ZNF22, ZNF24, ZNF341, ZNF382, ZNF490, ZNF501, ZNF518A, ZNF610, ZNF687, ZNF768, ZNF8, ZXDB
Column: 11658_2024_680_MOESM8_ESM.xlsx-chr17_41866915_41930541_XM_0170-Unnamed_1

Genes (64): ATF1, BCL3, BRD2, BRD4, E2F1, E2F4, EBF1, ELF1, EP300, ERG, ESR1, ETS1, EZH1, FLI1, FOXA1, FOXA2, GABPA, GATA1, HIC1, ID3, IRF1, KDM4C, KLF1, KLF11, KLF15, KLF3, KLF5, KLF8, KLF9, MAPK1, MBD2, MLLT1, MYB, MYOD1, MYOG, NELFA, NELFE, NEUROG2, NFIA, NFIC, NRF1, PAF1, PHF8, PKNOX1, POLR2A, POLR2B, POU5F1, RELA, RFX5, RUNX1, RXRA, SCRT1, SNAI2, SPI1, SUPT5H, TFAP4, U2AF1, ZBTB7A, ZEB1, ZEB2, ZNF143, ZNF335, ZNF563, ZNF597
Column: 11658_2024_680_MOESM8_ESM.xlsx-chr17_41866915_41930541_XM_0170-Unnamed_4

Genes (19): ATF1, BRD4, EBF1, ELF1, EP300, ERG, ESR1, FOXA1, FOXA2, ID3, MLLT1, NELFA, NRF1, PAF1, PKNOX1, POLR2A, RELA, RUNX1, SPI1
Column: 11658_2024_680_MOESM8_ESM.xlsx-chr17_41866915_41930541_XM_0170-Tntersection_of_PKM_and_ACLY

Paper: PMC11724473
